Source: Rummagene, which extracts columns of genes from supplementary tables. Genes are given as human symbols even where the study used another organism, and not in the table's order.

Genes (959): MYH9, HLA-DMB, TOX, BRI3, CCDC69, MNDA, LEPROTL1, SLC43A2, HSPA1B, IFNG, ZFP36, MS4A1, LAT, NCAM1, DYNC1H1, S1PR4, ARPP21, MT-CO2, H1-3, HLA-C, IRF8, PTAFR, HERC1, RHOH, HSP90AA1, SULF2, HERPUD1, IQGAP1, HRH2, DTX1, MXD1, MYCBP2, LILRB2, RAG1, IL1B, G0S2, PTTG1IP, LRRFIP1, AP1S2, EML4, SSR3, DUSP2, YBX3, CD19, SERF2, STAB1, IRAK3, KCTD12, IL17RA, BASP1, MT-ND1, LRRK2, TIMP2, MT-CO1, ENC1, ANKRD11, HSPE1, CLEC4E, GPRIN3, LRRC25, H1-10, HLA-DRB1, ADGRE5, RUBCNL, YPEL5, SYNE1, GNAI2, PHACTR1, LYST, SAT1, C19orf38, FCGR3A, SMG1, HBEGF, CXCL2, SPTSSB, S100A10, CD163, EFHD2, HNMT, PLD4, AIM2, RNASEH2B, LCK, CTSZ, CD84, TRIP12, LY96, CSNK1E, LAMTOR4, FAAH2, PLPP5, TREM1, CD160, MYL6, TKT, PPIA, MAFF, STX7, CD79B, C1orf162, PTPRS, TPST2, HCK, CD14, PRDM8, SYK, PSMB8, CST3, TUBB4B, SSBP2, GCA, SLC11A1, GSTO1, LGALS1, IRF1, NKTR, RAC2, AKNA, RAB32, GPR65, SIRPA, LNPEP, CFLAR, CDCA7L, RGCC, KLRF1, LYN, CD8B, AOAH, RASSF4, SELL, TEX9, ITM2B, FYN, MYBL1, PPP1R14B, PTGDR, H2AC6, TMSB10, FKBP1A, MAFB, S100A4, CEP350, CTSC, LAT2, PRKCH, TLE5, PVALB, NBEAL2, TMEM38A, SULT1A1, MT-ND5, SLFN5, LDHB, TNFSF13, DUSP6, CNIH1, S100A8, CD27, ASGR1, COX8A, DOCK10, SMCHD1, LSP1, ACSL1, CIMAP1B, SERPINF1, CD2, DNAJA1, BST2, HLA-DRA, IFRD1, PLAC8, PCNX1, TRAF1, HMOX1, VPS13C, PYGL, ZFAND5, PYHIN1, ST8SIA1, CSTA, CYBB, RSRP1, APOBEC3G, SPCS1, TGOLN2, PFN1, MYB, MACF1, WNK1, IRS2, CD28, IER3, AKAP13, SMIM14, NR4A1, LIMD2, TNFSF11, KIR2DL4, ZNF331, MT-ND4L, IL7R, APOL6, RETN, IVNS1ABP, JMJD1C, CD68, ANTXR2, GAPDH, CCDC88A, UBC, SLC16A3, STAM, MGST1, SPRY2, B4GALT1, TIMM13, FOS, KLF2, HLA-DPA1, SLC4A7, NR3C1, SEC61B, DOK3, PCDH9, CLEC4A, SLC15A4, TCL1A, FXYD7, BANK1, MAPRE2, ZNF683, CLEC2D, DIP2A, ADAM28, PLBD1, SH2D1A, TNFSF9, SMPD3, BIRC6, LGALS2, IRF7, DDIT4, HSPA8, IKZF3, STXBP2, CEBPD, IL1RN, MARCKSL1, THEMIS2, COMT, NLRC3, ACTN4, ITGAL, DTHD1, CXCL16, PAX5, ACTG1, IRF4, PKM, DDX17, TNFAIP3, F13A1, HLA-DPB1, RBP7, TYMP, NCOA4, IGFBP2, PTGER2, SPINK2, MPEG1, TIPARP, C20orf96, MCUB, IL3RA, SERPINA1, CTSD, NR4A2, MT-ND4, TLN1, PIK3IP1, MME, ZNRF1, IGLL5, ZEB2, LILRA2, CD38, PDIA4, BHLHE40, OSTC, RAPGEF1, GABARAP, ATM, UBE2S, CD24, HLA-DRB5, ASAH1, CHD3, EEIG2, H1-5, AFF3, BPTF, PTGDS, CYP27A1, PLIN2, LGALS3, MGAT4A, NDUFV2, ATP2B4, GIMAP7, LRP1, SMAD1, SH2D1B, CD9, DIAPH1, ID2, ADGRG1, PRELID1, ANXA1, BRD7, CX3CR1, ZNF318, AHNAK, ANKRD36, SLC9A7, GATA3, FOXP1, GNG5, DDIT3, BLK, PHACTR2, EVI2B, VSIR, SYNGR2, TSPAN13, GLRX, SETD2, GZMB, PPP2R5C, FOSL2, PSAP, IKZF1, OGT, SH3BGRL3, PECAM1, SEC11A, HSH2D, C12orf75, SOCS3, CD82, NUFIP2, PGM2L1, PGD, TNRC6B, TPM2, CCDC112, GSN, POU2AF1, ZBTB18, GPR183, BCL2A1, FABP5, NBPF14, MT-CO3, NAIP, PTCRA, MYDGF, CEMIP2, CD93, ADK, ARID1B, HLA-DOA, TMSB4X, CARD16, PAK1, PNPLA2, CD52, CD3E, KMT2C, CCDC50, TSPYL2, CXXC5, LST1, ATP6V0D1, GPR18, SPIB, SRGN, FAM107B, PLAUR, STAG3, THBS1, KRT81, ANKRD44, KIT, NAGK, CD55, RAG2, NABP1, TYROBP, NUP214, SLC38A1, IGFBP7, ARHGAP26, RNF213, CD81, GM2A, GIMAP4, C12orf57, GLO1, LCP2, BACH2, CMTM8, EMP3, CEBPB, ARAP2, ITPRIP, H2BC12, PRRC2C, ANXA2, FCGR2A, ATP5F1C, HSP90B1, MSRB1, PRAM1, APOBEC3A, GNG7, CREBBP, ST6GALNAC4, ATF3, GLIPR2, PLEK, CD4, CTSH, NFATC2, USP15, DMXL2, FCN1, RALGPS2, GABARAPL1, WARS1, VIM, NIBAN3, CTSB, CD37, TNFSF13B, HCST, GADD45G, NRGN, GADD45B, PRF1, APLP2, LILRB4, GAS6, EP300, SERTAD1, S100A11, UTRN, GOLGA8B, TLR2, PGLS, SLC7A7, ANPEP, ADA2, CDKN1A, C5AR1, CD99, CXCL8, VAMP8, MT2A, LRRC26, CXCR3, CD247, CELF2, ZFP36L2, MATK, FCHSD2, HAVCR2, GSTP1, TBX21, MT-ND2, CD300A, SLC38A2, CTLA4, RAB31, AKAP9, CD3G, MBNL1, UBB, GEM, CLEC12A, ARPC3, SELENOS, HLA-DQB1, SERPINB1, RTN3, KLRC1, LILRA5, PRRC2B, GZMA, MT-ATP8, CMC1, RNF149, SEPTIN6, SCT, APMAP, PPP1R15A, PILRA, GZMK, OAZ1, IFITM1, LAPTM5, ARHGDIB, SLC9A9, PLAAT4, TNFRSF18, KRT86, ARHGAP9, CD302, FCER1G, ARHGAP24, MEGF9, POLD4, HOPX, SEC11C, COL19A1, MCL1, HSPA1A, ITGAX, COTL1, ADGRE2, CD22, GOLGB1, AGTPBP1, IL32, TALDO1, REXO2, ELOB, CFD, SLFN12L, MAPK1, ALDOA, ATP6V0B, IFITM3, IQGAP2, TNFRSF1B, ANXA5, TBXAS1, SPN, RESF1, CCL3L1, GNPDA1, KLRD1, TIMP1, PASK, SYTL3, CMTM7, H3-3B, DGKA, ABLIM1, CPVL, RAC1, UCP2, VMP1, IGLL1, ADAM23, SMARCB1, CXCR4, SRSF7, SCN1B, ZNF467, H1-2, H4C3, TLR10, GNLY, MEF2C, XCL1, S100A12, BRD2, BEX3, EGR1, CLEC4C, TBC1D4, ITGAM, LGALS9, TNFRSF13B, RXRA, PRDX4, S100B, TCF3, LACTB, CDHR3, UBXN11, AQP3, AAK1, RRBP1, MYO1C, GAS7, DOCK2, PIK3R1, ENO1, TGFBI, ALDH2, SORL1, HMGN3, FKBP5, PPP1R10, FCGR2B, CCDC88C, TNFAIP2, NLRP3, CRTAP, DENND2D, TSPO, CD86, IGSF6, MYO9B, GAA, CCR7, UQCRFS1, NOSIP, SPI1, GZMH, ACSM3, MT1E, HUWE1, CD3D, PTPRC, NKG7, BLTP1, RALGAPA1, PAXX, FTL, IL2RB, GLUL, ATP5F1E, BBLN, ITGB2, CASP1, PPIB, CXCL13, GZMM, MAF, CRTAM, H2AC8, FAM184A, SPON2, PYCARD, TRABD2A, CD300E, CAMK2D, KLHL14, KLRB1, SPINT2, APP, PTPRE, MARCKS, CD6, SNX29, TMEM204, HVCN1, RTKN2, SOX4, ZNF831, CSF1R, SIK3, LMNA, TRAT1, FKBP2, GRN, SNX2, NINJ1, FXYD2, MRPS6, CAPN12, EMILIN2, CCL3, MS4A7, IFITM2, HK3, RAB11FIP1, ARID5A, BACH1, CD69, TXK, IKZF2, SEMA4D, NPC2, CLEC2B, CYB561A3, TC2N, DNAJC1, STMN1, NCR1, CD79A, FOSB, PRDM1, VPREB1, CFP, PLEC, BTG2, RNF130, MPP1, HIPK1, RPL18A, FCRLA, ICOS, CAPG, SMIM3, YWHAH, ITK, JCHAIN, TOX2, H2AZ2, CD83, EAF2, SWAP70, HSPH1, FGFBP2, AEBP1, RGS1, IER5, AIF1, CST7, ARL4C, CALHM6, UBE2J1, UGCG, NFKBIZ, DNAJB1, PHLDA1, PARP15, ARMH1, PPP1R14A, DUSP1, MAP1A, RGS10, RILPL2, FCGRT, SDC1, CD36, GIMAP6, FLNA, S100A6, OGA, JAML, PDCD1, NFAM1, GMFG, ACTN1, CCDC191, PARP8, KAT6A, NHERF1, MT-ND3, QRSL1, MACROH2A1, CLEC7A, BCL11B, SLC2A3, RASD1, PKIG, AGTRAP, ATP5MJ, KLF4, MLLT6, CCL4L2, PDLIM1, EOMES, FTH1, ARHGAP25, HLA-DQA1, SECTM1, GAPT, STK10, CTSS, CTSW, CCNL1, TNF, TCF7, MT-CYB, OGFRL1, FGL2, EREG, LILRB3, FPR1, MGAT1, KLF6, ALOX5, FYB1, SARAF, LIMS1, AREG, CITED2, H2AX, BID, CDA, CAST, DOCK8, CD40LG, CLK1, TUBA1A, MDM4, ANKRD36C, SRRM2, HLA-DOB, RHOB, ZFAT, BLVRB, RIN3, TCF4, DDX3X, THEMIS, TNFSF8, KLRG1, CD72, RGS2, IFT57, COBLL1, CHCHD10, CPPED1, RNASE6, MT1X, BCL7A, ETS1, CSRNP1, KANSL1, TMIGD2, INPP4B, NELL2, IFI30, GSTM2, PMAIP1, MAP3K8, S100A9, TIGIT, IL4R, IL18R1, LILRA4, BST1, SCIMP, NEIL1, NFKBIA, RAPGEF5, SOD2, KMT2A, LYL1, NCF1, PITPNC1, NAMPT, GLS, CD96, SPTBN1, ITGA4, H3-3A, FCRL1, ITM2C, HSBP1, DERL3, LAMP5, BLNK, MZB1, CSF3R, PLSCR1, FCMR, SYNE2, PDE4D, CAT, ITM2A, SAMHD1, JUNB, LEF1, LDLRAD4, KDM5A, NICOL1, SIRPG, STK26, ARGLU1, CD248, LYZ, ISG20, LTB, TXNDC5, ARRB2, MS4A6A, PREX1, MT-ND6, HLA-DMA, MYO1F, IER2, NSMCE1, ANKRD12, DUSP5, GYPC, FKBP11, CD63, CCL5, RNF19A, XBP1, PTGER4, TNFRSF21, CHI3L2, FCER2, SSR4, CD40, BATF, FOXP3, MT-ATP6, XCL2, JUN, SAMD3, CD74, BTK, PTK7, CD8A, CLEC10A, CLIC3, STX11, SMARCA2, CD5, TRAM1, AP2S1, CD7, NSD1, N4BP2L2, VPREB3, ALOX5AP, ZNF385A, FXYD5, WASF1, NIBAN1, CCL4, HNRNPH1, CBLB, NCF2, LHPP, LY86, VCAN, PLXDC2, TNFSF10, RUNX2, LAG3, ARPC2, CAV1, SESN3, CD1C, IL10RA, TNFRSF13C, CARS1, TRAF4, NUCB2, CDC25B, ZYX, CLU, LYAR, MAL, FGR, METRNL
Column: 44161_2024_532_MOESM4_ESM.xlsx-Sheet1-Unnamed_4

Genes (1197): EIF4B, CST7, H1-3, PRDM2, GADD45B, TNFSF13B, ACTN4, DDX3X, RSRP1, SNX9, HSPA5, PHLDA1, RGS18, FCHSD2, PRKCD, TSEN54, NUDT16, VIM, KLF2, MED29, PPP2R5C, ZNF184, DENND1B, DDIT3, MS4A1, RPS8, OLR1, RASAL3, SMARCD3, GAA, JAML, PTPN18, BANK1, CCL4, SEPTIN1, SGK1, CLU, SEC14L1, PIK3IP1, MAFF, MGST1, TYMP, CD86, NUMB, LBH, NOTCH2, GTF2I, SBDS, LAT, CD1D, AGTRAP, FXYD2, NPIPB11, GTF2B, HLA-DPB1, SELPLG, CD6, FNBP1, RPLP1, SSH2, CD40LG, SERTAD1, PRAM1, CLEC12A, RAB11FIP1, TC2N, LIME1, MT-ATP8, RPL37, AFF3, STOM, HCST, HMOX2, CCDC85B, MATK, STAT6, PDE7A, TSC22D3, GRPEL1, TMEM131L, BTG3, RAN, FYB1, CDV3, ATP6V0D1, NHERF1, PTGES3, CCR4, SLC7A7, HMGB2, EEIG1, CMC1, S100A4, SRSF7, CD7, PIK3AP1, PTPN7, NR4A3, SERF2, IL2RG, LACTB, AIF1, SELENOS, TNFSF13, BTG2, CFAP97, CRTAP, PRF1, POU2F2, AP1S2, CSF2, ZFYVE28, CYBB, PMVK, ZAP70, RPL23A, PNN, PTPRE, LAPTM5, VCAN, NCF1, PTPN4, RPS21, CD300E, NFKB1, SLC11A1, SELL, ANXA11, FKBP1A, PHF1, RPL23, RIPOR2, SLC43A2, LMO2, TRAPPC2B, SSBP4, KLRB1, SELENOW, RPS27, HSPA1B, GLRX, CLEC4A, MAP3K3, PBXIP1, TXN, RGCC, MCEMP1, PSMA5, EEF2, TBCD, IDH2, CAPG, UCP2, RAB31, ZFP36L2, TNFRSF13B, BHLHE40, LTB, CHCHD10, PPP1R15A, SECTM1, VNN2, CLEC2B, ANPEP, RPS2, FPR1, RPL32, S100A10, ENTPD1, PARP15, RAB24, CD180, PABPC1, ANXA6, TALDO1, PRKCQ, DUSP6, BASP1, F2R, ZNF467, MEF2A, CSTA, TRAT1, IFITM3, ZC3HAV1, PEBP1, NINJ1, POLR1H, CD82, PER1, ZYX, NUP214, IRS2, GPI, DPEP2, CD3E, ARL4C, FCGR2B, CIMAP1B, GBP5, IDI1, ISG15, COTL1, SOCS1, FTH1, ITGAL, STX7, CD27, EIF5, STAT2, RUNX3, ITM2C, CD14, RESF1, COMT, EVL, HSPH1, PPDPF, ISG20, IER2, FOSL2, RPL39L, SOD1, DUSP2, TRMT1, TGFBI, LRRC25, RPL15, EMP3, TERF2IP, IFITM1, GRINA, IKZF3, LILRB1, GPR18, RPS16, PSAP, LY9, LY96, RPL18, RPS5, MYH9, TMEM204, MARCKS, PPP2R2B, ALOX5, MGAT4A, XBP1, SLC38A1, SCML4, CEBPD, TOM1, CD300LF, TUBB, PTPN6, ADGRE5, CITED2, VAV3, GLUL, RASGEF1B, TENT5C, CMIP, LCK, RPS25, RAB3D, CTSA, TSPO, VASP, GCA, MAP4, RCAN3, FCGR1A, TAGLN2, CASP1, JCHAIN, NFKBID, SLAMF6, IFNG, EIF4A2, HLA-A, GLIPR2, SNX29, SULT1A1, CKAP4, SYK, PRMT2, ALDOA, PADI4, LYST, FKBP5, DDX5, CPPED1, MNDA, GYPC, RALGAPA1, PDXK, HSPE1, RBL2, RPL37A, TXNIP, ZNF331, BCL11B, DOK3, NCK2, CDKN1A, RCBTB2, RHOH, CNN2, GZMH, H1-10, NPC2, LAMTOR1, CCDC88B, CLK1, CTSD, HNRNPLL, MEF2C, CD5, RPL9, TMSB10, GRN, H1-2, IFI30, H2AZ1, TUBA1C, BACH1, NAPRT, ACAP2, ATP5MJ, C12orf75, YBX3, FAM53C, LY6E, NCOR2, SF1, HHEX, PITPNC1, CD93, CALR, UQCRH, FLT3LG, NICOL1, SERP1, CD96, CXCR5, NAPSA, RPS3, PTMS, APLP2, HLA-DQB1, PLEKHO1, MACROH2A1, CCL3, RIN3, PLK3, AP2S1, RPS12, RANBP2, SWAP70, FCGR2A, FAM177A1, PARP14, LEPROTL1, MAPRE2, TKT, GNG7, RASGRP4, PSTPIP1, PRKACB, TYROBP, GADD45A, CAMK4, RPL27A, CD3D, SLC2A3, EEF1D, SLA2, AKTIP, RPL5, FCRL3, RORA, FAS, PASK, P2RY13, RTN3, RALGPS2, NXT1, CCL5, GSTP1, RPS13, RABEP2, XCL1, CES1, ELL2, HECTD1, HIF1A, MS4A7, MYOM2, SLC16A3, CD68, GNG2, SYTL1, CLIC1, PELI1, JUNB, ADGRE2, GUK1, PFN1, GLT1D1, CD302, AAK1, DPP4, S100A6, SLF1, PMAIP1, PLXDC2, ATP5MK, MAP3K11, SMIM14, PRKCB, RBP7, ETV6, NLRC3, MYL6, PPIB, LYL1, STMN3, ATP1B1, ADAM8, IL1B, CNR2, EHBP1L1, CD3G, SAMSN1, B3GNT2, RPL13, WARS1, HLA-DMB, KDM6B, NRGN, CCL3L1, CCS, CCR7, NOSIP, SHFL, BCL2, TLR10, LTA4H, PLCG1, MYBL1, ASAH1, RAC2, TBC1D10C, GPR174, HLA-DRA, CD55, TNFAIP3, TCIRG1, MAP4K4, SLFN12L, FCRL1, SUN2, TGFB1, ARHGAP24, HSBP1, TSPYL2, CD79B, UBE2S, TNFSF14, EIF3L, BLNK, RPL36AL, CD300LB, SELENOK, OXNAD1, IL16, HSPB1, BLVRA, BRI3, NFE2L2, C9orf78, TRAF1, SAT1, NFKBIZ, YPEL5, IL2RB, GRB2, DSTN, ATM, GRAP2, STAG3, BLK, NFATC2, LSP1, FCN1, NACA, MT-ND2, FGL2, PERP, ITGAM, IFNGR2, ADRB2, PTGER4, ACAP1, CALHM6, DENND2D, CD99, HSPD1, TMEM205, MAL, CHST12, PPP1R15B, EIF4EBP1, IRAK3, GABARAP, BATF, CORO1A, NEDD9, PLEC, LILRA1, IER5, PRDX2, CDKN1B, STAB1, ZBTB20, PLBD1, SNTB2, COBLL1, PICALM, CD19, MT-ND6, DNAJB4, GIMAP7, EOMES, UBB, APOBEC3C, LILRA5, MSRB1, GASK1B, CBLB, ZNF10, TNFRSF13C, SRP14, KLF4, UBASH3A, BID, PYCARD, CXCR3, RBKS, ATP1B3, CXCR6, SH2D1A, GADD45G, ERN1, ARHGAP26, AIM2, PTTG1, ANKRD37, MIS18BP1, SRGN, PBX4, IGLL5, DRAM2, MAP3K1, PIM3, FCRL6, TBCB, CALHM2, NCF2, BUB3, ARAP1, RAB3GAP1, ARL4A, ACTG1, TRIM8, PGD, C1orf162, RPS11, ASGR1, SH2D2A, YWHAQ, QKI, FXYD5, AFF4, MAFB, SPI1, CYBA, RPL4, NAGK, OPTN, PPP1R10, HLA-DPA1, TET2, IQGAP1, PXK, CKS2, ITM2A, CD52, DEF6, GMFG, PFDN5, BTG1, PLEK, RHOB, GZMM, IDS, EREG, ZEB2, ITGB1, MPEG1, MZT2A, LAMTOR4, PTP4A1, MARCHF1, IL7R, RNF130, MS4A6A, SEPTIN11, TUBA1B, BCL2A1, PCBP1, RGS16, ALOX5AP, CSRNP1, NAMPT, DUT, DYNLT3, SQSTM1, TESPA1, MYADM, KYNU, TCF4, NT5E, SNX10, NDUFA2, DDX21, S100A9, SULF2, SLC31A2, G3BP1, PTPRCAP, CCDC167, PREX1, TNFAIP2, JUN, ETS1, LGALS9, ARRB2, MT-ND4L, RPL12, OSCAR, PPP3CC, ARPC2, EEF1B2, GATA3, EGR1, CHD7, PLIN2, ZNF683, MYC, CD33, MT-CYB, CTSZ, HSP90AA1, HINT1, EEF1A1, HLA-DMA, H2AX, RPL13A, NAAA, RBM47, SESN3, FKBP11, CLEC4E, GZMA, CTSH, FCGRT, H4C3, STXBP2, ARL4D, HELB, SEPTIN7, ITGB2, TBXAS1, VSIR, ZC3H12A, RPS23, BBC3, NBEAL2, PRKCH, DIAPH2, PIM1, CISH, ITGB7, IFRD1, PRELID1, APOBEC3G, RPL22, ATG16L2, MRPL18, LDHB, PLCG2, PLXNB2, NFE2, CD83, FCMR, PDCD1, SEPTIN6, CCDC50, CCL4L2, LITAF, SCIMP, DUSP1, CFP, CYP1B1, NOP10, PAXX, RGS2, IL17RA, IL10RA, HK3, PHTF2, LGALS1, RPL3, TMEM154, TUBA4A, TNF, FGR, RASGRP1, GNAI2, UGP2, DRAP1, CXCL8, RPL36A, OCIAD2, PAK1, KIF21A, GZMK, CD53, EVI2B, GPBAR1, CCND2, LYZ, B2M, CSF3R, EIF4A1, KLRG1, RAB32, MYO1F, HNMT, PECAM1, H3-3B, MIDN, GIMAP6, TSTD1, NIBAN3, SERPINB1, PLAAT4, S100A11, SLC38A2, SIT1, SMAP2, TMEM109, MYL12B, EMB, CYP27A1, PLSCR1, GM2A, ATOX1, MDFIC, STRBP, CD247, EZR, MYL12A, VAMP2, CREG1, SOCS3, TTN, THEM4, DMXL2, TCF7, LILRA2, LYN, LDLRAD4, H1-4, CRIP1, MANBA, RILPL2, RPS3A, C21orf91, DOK2, TIMP1, PSIP1, TBX21, AMPD2, MT1X, SKP1, C5AR1, RHOF, HLA-DOB, DYNLL1, IL6R, EAF2, TNFAIP8, SNX2, IER3, ANXA2, LY86, GPR183, RNF135, ITK, RNF149, ABRACL, ARPC5L, PILRA, SERPINB6, BLVRB, PHLDA2, FCER2, TBCC, DNAJA1, CDK6, RPLP2, LCP2, EVI2A, DDX24, ANKRD12, RPSA, CNPY3, THEMIS2, GPRIN3, IL6, ADA2, SIGIRR, FCRLA, HSPA8, ACTN1, GAPDH, PTAFR, MAP4K1, HLA-DRB5, NADK, G0S2, TNFSF9, RBM38, ABHD17A, CD70, RPS27A, VPREB3, ALG13, FCER1G, TMSB4X, BRD2, UBE2D1, BMP2K, CRIP2, ADAM23, HOPX, BCL11A, SAT2, RPS20, CPVL, MT2A, APOBEC3A, RETN, TMC8, HSPA1A, SAMHD1, RPL34, CD8A, SLFN5, MAP3K8, CYCS, GYG1, CTSS, GAS7, PTGDR, CARD16, IL32, AHNAK, NDRG1, ENO1, CDA, CD22, ATP5MC2, FOSB, EIF4A3, TMEM238, HLA-DOA, APOBEC3H, TIMP2, OASL, OGFRL1, IL1RN, SPTAN1, SH3BP2, CLEC7A, ARHGDIB, POU2AF1, CD24, ARL6IP5, HCK, UBXN11, CD81, LGALS3, ANXA2R, PRNP, DUSP10, HSH2D, NUCB2, SKAP1, SOX4, NLRP12, CD8B, ARL5B, PARP8, LMNA, CAST, RNF144B, S100A12, SERPINA1, HLA-DRB1, PID1, PLEKHF1, WASHC4, CX3CR1, NDUFA13, HLA-C, RPS6, TLE5, CKLF, EIF4G2, PTPRC, ICAM1, RNF125, RPS29, ATF4, DUSP4, TAGAP, CD63, ACTB, RXRA, MIF, C12orf57, BST1, MEFV, RPL19, BIRC3, LILRA6, DIP2B, CYLD, RPL11, C19orf38, TAF7, PRMT9, HERPUD1, S100A8, NCOA4, CHMP1B, CSF2RA, CREM, TSC22D4, AGTPBP1, PKIG, AQP3, EML4, CCND3, NBPF14, IFITM2, ANXA1, NR4A2, HSP90AB1, RAC1, GSTO1, SYNE2, SCPEP1, UBR4, TNFRSF1B, CORO1B, METRNL, DTHD1, ARF6, CD79A, LILRB3, SH3BGRL3, GLA, LRRK2, CEBPB, THEMIS, RPL7, INPP4B, KLF3, KPNA2, AOAH, OAZ1, LGALS2, NR3C1, GNLY, FES, UBALD2, GIMAP4, PYHIN1, ID2, XCL2, VMP1, PIK3R1, SCAND1, SAMD3, LDHA, LST1, NIBAN1, ZFP36, MAP1LC3B, PAX5, CCNH, TUBB2A, SYNGR2, SORBS3, DNAJB1, RGS1, LYAR, SLC49A4, SPOCK2, PGLS, MCL1, CST3, RASSF4, ATF3, ADAM19, ADAM28, PDE4D, H2AJ, TIGIT, MAML2, EMILIN2, AREG, TREM1, CCNL1, CD69, H3-3A, ATP6V0E2, ID3, RPL26, IPMK, DDIT4, RPL17, CEBPA, ATP2B4, ITGAX, STING1, SARAF, BCAS2, CD2, PLP2, NAIP, MID1IP1, FYN, CTSW, CTSC, SH3BGRL, KCTD12, BCL3, ICOS, ATP6V0B, SFPQ, DNAJB9, BORCS5, MEGF9, TRA2B, F13A1, SYTL3, IGSF6, ANXA5, KCNE3, LPXN, ARPC3, TRAF3IP3, RNASE6, IRF1, DAPP1, KLF10, SLC2A4RG, HMOX1, SMCHD1, FLNA, NABP1, CXCR4, ITGA4, H2AC6, PHACTR1, HOOK2, TUBA1A, RABAC1, STAT4, TTC7A, LAG3, SLAMF1, RPL28, ASGR2, HVCN1, MXD1, KLF6, LTBR, TUBB4B, PDCD4, NFAM1, NR4A1, PRDM1, BTK, PLAC8, FTL, LRP1, SYTL2, TIPARP, GAPT, CCR5, HES1, RUNX2, SPTY2D1, EIF1, TSPAN2, SRSF3, IMPA2, TPM4, SYPL1, ZFP36L1, RPL39, FOS, RNASET2, SP140, DGKA, JUND, SLC25A6, SKAP2, CFD, BCAS4, GLIPR1, ALDH2, HLA-DQA1, CD40, RPL8, CHST15, SP100, PYGL, NFKBIA, HMGN1, LAT2, CXCL2, CD37, TMC6, PTEN, CXXC5, LTB4R, CCDC69, CD226, KCNA3, VAMP8, IRF8, HMGB1, BAG3, BCL7C, PTGER2, UBC, MAPKAP1, CCDC107, HRH2, LEF1, NELL2, GSTK1, LILRB2, MTHFD2, STK17A, RPL10, EFHD2, FBXL5, MTPN, CD74, CCDC88A, REL, RPS19, KBTBD8, BIN1, CSKMT, NKG7, CD36, PIM2, LIMD2, DAPK1, ZNF385A, RIC3, RPLP0, CIITA, ARHGAP15, CALM1, DUSP5, SUB1, THBS1
Column: 44161_2024_532_MOESM5_ESM.xlsx-Sheet1-Supplementary_Table_4_DEG_between_EAT_vs_SAT_for_each_cluster

Genes (1494): MYLIP, BAG5, NFKB1, KLC1, MOB4, MED10, PHLDA1, KTN1, CRTAP, RASSF1, SOCS1, SAMD3, MYDGF, RNF166, ZNF22, GATA3, TRA2A, CENPX, SEC22B, IDI1, C1QBP, MYBL1, RGS1, CDC50A, NEDD9, NDUFB9, ALDOA, NFKBIZ, PPP1CA, SLFN5, PTMS, ARPC1B, CDK17, RPS25, CWC15, ARRDC3, SRSF3, TAPBP, PSTPIP2, MAT2A, TM9SF2, MANF, BCAP31, LSM12, MLX, GOLM2, FYN, ACTB, SVBP, HERC1, FBXW5, DENND2D, TSPO, RORA, RPS3A, SMARCB1, STK17A, PCBP1, ATG3, GADD45GIP1, CD2, VPS29, CDV3, GOSR1, RECQL, H1-10, EDF1, CSKMT, NPM1, TYMP, ARL4A, AP2B1, ZC3H8, MICAL1, LRRFIP1, YPEL3, NELL2, RASGRP2, CCR4, PTEN, PTGER2, MTCH1, UHMK1, MT-ATP8, GSTK1, APEH, BTF3, HNRNPM, RPSA, DNAJB9, SSH2, NELFB, CCNC, PSIP1, LBH, SYNE1, HNRNPUL1, RPL27A, CALHM2, MT2A, TCF7, RHOF, MBD2, PEX16, CMC1, PPP3CA, VIM, EFHD2, SIT1, TMEM65, RAB5A, THRAP3, COPE, ANXA5, CD52, CD164, HSP90B1, ZMAT2, ATP5IF1, ELOB, DDX3Y, RPL29, PDE3B, MOB2, GDI1, APMAP, STAMBPL1, NSF, AGGF1, H1-4, CCAR1, ANTXR2, S100A6, EFCAB14, NIBAN1, SSBP4, NMRAL1, MTPN, ZC3H12A, ABT1, SH3GLB1, SELENOM, TRPM7, SPOCK2, UBA52, SH3BGRL3, CHD9, MAD2L2, EPC1, ARID4B, TBCA, SLC2A3, LMF2, COA1, C12orf75, SRP72, NDUFA1, MRPS31, NSUN6, ATRX, DGUOK, IFRD1, PAIP2, BLOC1S4, ZBTB7A, TCTA, RPL36A, ZNF106, HNRNPDL, TIMP1, DDRGK1, CAPNS1, SLF1, COMTD1, PHLDA2, KLF10, CD8B, HLA-F, SNRPG, IDS, CTBP1, FGFR1OP2, JUN, PHAX, PACS1, OXLD1, DTHD1, MT1X, ZNF267, TUBB, EEF1A1, RASGRP1, ITM2B, FERMT3, CDK11A, CDC42EP3, DDX21, ATP6V0E2, VDAC3, RILPL2, DHRS3, TNFRSF14, GPAA1, EFR3A, RNF187, UCP2, SLC1A5, LTA4H, H4C3, ATP1B1, RESF1, ZNRF2, HIF1A, FAM107B, RPP21, PSMD7, MYL12A, SLC38A2, SNRNP200, LAMP1, SFPQ, NDUFB4, NR4A3, PTPRC, RPL21, SDHA, AUTS2, SLA, IRF1, KLF6, GNL3, PDE7A, RPLP1, HLA-A, COPB1, MZT2A, RPL7, ELOC, DNAJA1, MRPS18C, RPS2, EIF2S1, PPP2R5E, RPL10A, GOLGB1, MT-CO2, IQGAP2, ANKRD12, TBC1D10C, GLIPR1, APOBEC3H, HMGN1, KIAA0040, RBM17, PRKCB, ADD1, LIPA, EIF4A1, GID8, EGLN1, RPS14, PRDX1, C21orf91, SCAMP2, LEPROTL1, HEXD, ATP5F1B, DHX36, BCL2A1, RPS12, MT-ND3, HERPUD1, HDAC7, DOCK8, PLD3, PHPT1, MT-ND6, ASH1L, GRPEL1, BRD2, CUL1, ZBP1, ZBTB1, SF3B1, RPS11, SSR2, COX6A1, TRAF1, SAFB, MICOS10, EPRS1, TRA2B, PRPF6, CASP8, THEM4, RABEP1, RNF113A, RPS8, ATXN2L, ZDHHC12, PSMD8, RSRP1, PRKAR1A, UBAP1, SND1, AKT3, ATRAID, SSBP2, RPL31, MED29, RHOB, RPL32, KPNB1, M6PR, MRPL20, MCUB, RSL1D1, UBE2S, TMC8, CFL1, PLAAT3, TNFRSF1B, DYNLL1, TNRC6B, ELOVL5, BBC3, RPL24, S100A11, SLC3A2, STAT3, IER5, SHOC2, ZBTB11, CD8A, SNRPB2, RPS6KB2, PPP2R2B, PSMD9, OCIAD1, STK39, S100A10, HNRNPC, TMEM165, EIF2AK1, JAK3, MRTFA, RPS4Y1, AZI2, PPP1R18, YWHAH, IMP3, ATP1B3, DNTTIP2, CTSC, LSM4, CCL5, ESCO1, FLT3LG, CCDC124, SUN2, LDHA, SNRPA1, MT-ND4, DNAJB4, PRRC2C, MIDN, PREX1, TUBB2A, PYURF, MT-ND1, USP8, METRNL, TSC22D2, ARGLU1, DUSP6, GNB1, CD3D, COX4I1, HBP1, AMZ2, HSPA8, VOPP1, SLC20A1, EMP3, SORBS3, ITM2C, NAMPT, RPS27A, RPL19, ZFR, AHR, RPL34, HCLS1, TBC1D5, SRP19, RPS23, ORAI1, SRSF2, RAB1B, KMT2E, RCOR3, PAXX, MIF, INPP5D, TMED2, AASDHPPT, HOPX, HCFC1R1, MRPL10, RPL6, PRDM1, HNRNPA1, TOMM7, TAGLN2, SMDT1, GGA1, MGAT1, LYST, TLK1, TNFSF14, SENP6, CDK12, RAN, RERE, CIRBP, STX10, C16orf54, NDUFB1, MAGED2, HSP90AA1, MAML2, TGFB1, DDAH2, MBD4, DENND4C, GPR65, PSMA6, MTFP1, IFNG, RB1, CRIP1, SRRM1, AMD1, RGS14, XCL2, KCMF1, PABPC1, MAF1, SLAMF6, ATM, ARLN, DUSP1, GPBP1, RPN2, FAM50A, DPP4, SDAD1, SIPA1, MAP4K4, PFN1, SMC5, RNMT, FXYD5, TMEM203, TRIM11, ASB8, ADARB1, NDUFB6, CNOT2, FOSB, STK4, CXCR3, STX4, RNF167, BCL3, GOLGA4, PHF14, RPLP2, GNL1, PRDX5, RPS7, MYO9B, ERH, TNFSF10, UBE2J2, RGS2, HLA-C, FYB1, LAMTOR1, ACTG1, NCF1, LAG3, TOB1, COA3, BLOC1S6, ADAM8, ATP2B4, STIP1, MT-CYB, RPL3, HLA-DQB1, NABP1, AKT1, TOX, PPP1CC, PFDN5, ABI1, EIF1, TALDO1, PBX4, LY9, CYLD, UPF2, CD226, CAPN1, LIMD2, TLE4, CKS2, YWHAE, XBP1, TUBA1B, OS9, GADD45A, IL2RG, RASA2, ARHGAP26, SUPT3H, NDUFAF8, CHD3, HSPE1, FCMR, ELF1, CPT1A, UQCRB, EIF2S3, RIPOR2, RPS18, RNF139, RFTN1, ECHDC1, TRAM1, APOBEC3C, RGCC, COX20, CDKN2D, SERP1, POLR2A, RPL13A, ATP5PD, SYTL3, POLE3, ANXA2, TAOK3, ZNHIT1, CBLB, RAF1, ZFP36L2, TUBA4A, TPGS2, GPR171, LY6E, MIDEAS, IER2, NCK2, EGR1, HLA-DPB1, GLUD1, BCLAF1, PTP4A1, CLK1, YPEL5, TGFBR2, USP11, CCDC107, SOCS3, ARRB2, TPM4, GZMK, ALYREF, TXNIP, EIF5, USP25, KLRD1, SAMHD1, IFT25, KLF2, UTRN, EIF4A3, TBCB, TNIP1, PCIF1, EID1, COPB2, TUBGCP2, CD28, CYB5B, ATP5F1E, ZFYVE28, PABPN1, BNIP3L, DYRK1A, GLIPR2, PIP4K2A, MTERF4, FAM133B, IGBP1, VAMP8, ENO2, ZC3HAV1, CHLSN, RASSF7, P2RY10, TTC17, RNF114, RPL12, PMVK, MRFAP1, NEDD8, ITGA4, BHLHE40, SMS, CD300A, TUBA1A, EIF3D, SLC25A6, EEF2, BCL2L1, WBP11, EML2, RPS9, KRCC1, SH2D3C, TERF2IP, GLUL, FNBP1, ACTN4, NPAT, TSR3, SRSF5, PNRC2, VCPIP1, H2AJ, PIM3, SMNDC1, STT3B, PIN4, CERS2, PFDN4, GADD45B, EEF1D, TNFSF9, CLU, PPP2R5C, GOLGA8B, MLLT10, RBPJ, CEP350, AZIN1, AREG, EIF3E, GTF2B, CCNL1, GCC2, UBC, LTB, LDLRAP1, ARPC5L, RGL4, RAB5B, YIPF3, SQSTM1, RHEB, TMEM14C, FOS, CDC42SE2, MRPL22, TOMM20, FAU, UPF3A, PARP1, KPNA4, ATF4, GBP2, CD84, LPCAT1, PYHIN1, TOMM22, MATK, CCNI, MS4A1, YDJC, EOMES, GNAI2, H2AX, LAMTOR2, PRDX3, CARD11, PPP1R14B, FDFT1, HSPH1, RPL5, CHST12, MMADHC, RNF213, SELL, ITGAL, CD69, TNF, GZMM, ATXN7L3B, ARHGAP45, BECN1, MVP, CFAP97, GNLY, NDRG1, TMSB10, ABCE1, SLC7A5, RAB37, CD320, KIF2A, NMRK1, APOBEC3G, STAT1, H2AC20, SLC16A7, CIAO2A, TNFRSF1A, CHCHD3, WASHC3, SLMAP, ISG15, CNOT6L, GNG2, NAA16, SCLT1, ID2, ZFAND2A, RPL22L1, TPM3, VPS51, PHF20, RTCB, RABAC1, CAPG, ATP2A3, CORO1B, ETFB, RPS6, RTL8C, AKTIP, TLE5, ISG20, PDIA6, SPCS3, PTGDR, GRK6, LIME1, TBC1D22A, C12orf57, SPCS2, SURF4, CNST, NSD1, TMEM106B, SVIP, MYCBP2, TMSB4X, TPT1, SAMD9, SERTAD1, EMC6, CASP4, HSPA1B, PYM1, CASK, CRTAM, MAP2K1, MAP1LC3B, UBAC2, CD63, CALCOCO1, A1BG, PPP1R10, PLEC, BCL11B, PABPC4, DOK2, HSPB1, CLEC2B, PAPOLA, PARP8, CWC25, LITAF, RPL10, ATP1A1, RIC8A, LAPTM4A, MTIF3, SF3B2, ZBTB35, SNAPC5, TTC3, PPP6R1, PNISR, STMN3, HLA-DRB1, KPNA2, TRAF5, RAP1GDS1, CCR2, PMAIP1, SAT1, HLA-DRB5, CD5, SIGIRR, GLG1, CCT4, CDK9, PRPF38B, ACBD6, FAM120AOS, CDC14A, ZNF652, SSU72, SCAND1, NME2, ZFP36, MAF, MRPS33, MPHOSPH10, MYADM, VSIR, EIF1B, FHIP2A, REL, RPL23, SFXN1, ATF6B, CD40LG, WARS2, ZNF655, PPP1R15B, GABARAPL1, LMNA, PPP1R15A, RPL26, NICOL1, UBE2M, RAP1B, MAP4K1, PRKDC, DDIT3, FTH1, CCL4L2, ZNF394, EIF1AX, IL7R, CIAO1, TMED10, LGALS3, ARAP2, REEP5, PDCD7, PRNP, SEC13, SMCHD1, RAPGEF6, S100A4, ICE1, RPL36AL, VAMP2, IK, KLF3, MALT1, LFNG, RWDD1, CHMP1B, FIP1L1, STT3A, MBTPS1, RAB21, CARD8, TCP1, JAK1, NDUFA5, SNTB2, XAF1, JUND, POLR1H, DDX5, MAD1L1, XPO1, TMEM248, PPP1CB, BTG3, HNRNPD, ISCA1, SENP7, PFKL, SPTY2D1, PLCL2, TRIP11, UBXN4, TPRG1, FBXO9, PPP2R2A, CD44, NDUFB2, ABRACL, RPL38, RNF19A, CMPK1, UBTF, ELAVL1, ZRANB2, ATF7IP, CCNH, NEMF, SRGN, POLE4, RAP2B, SEMA4D, MID1IP1, SSR3, CRBN, ZDHHC18, MPC1, TPR, HSPA1A, CDC42, AMFR, CCDC69, SNRK, SNX6, TPP1, LSM8, TMEM35B, SRPK2, TRMT112, PTTG1IP, ADRM1, MKNK2, NUDT14, SMAP2, PLAAT4, UBLCP1, TPI1, LYSMD2, TINF2, CISD2, MMP24OS, SMAP1, RPL14, GGA2, CSK, PLEK, GIMAP1, RBIS, RRP1B, RAB14, FXYD2, SPG11, ZNF217, VPS26B, BTN3A2, EPB41, UQCRC1, HINT1, WSB1, MAPKAPK2, BATF, MYD88, HLA-DRA, CD82, ABHD17A, AHNAK, CD48, CD81, SLC39A10, EIF5B, MYSM1, EXOSC6, PPM1G, H2AZ1, R3HDM4, ARID5A, CACYBP, CDKN1A, TIGIT, EVI2A, DDX46, TMEM167A, RNF214, HLA-E, IL32, SLC25A5, DDX17, RPS29, RBKS, RBM8A, SP140L, ATG101, CST7, EEF1B2, B3GNT2, UBE2N, PNP, UBQLN1, ILF2, GNB2, C19orf53, C22orf39, RPL28, LSP1, CUL5, DENND1C, B2M, PAF1, TMEM204, ROMO1, PDCD5, RPL7L1, P4HB, PPP2R2D, COX7B, MAPRE2, CD27, SYPL1, EIF4H, RING1, CLK3, TBL1XR1, PNRC1, RPS16, SAP18, ADRB2, STK38, EHMT1, ATF3, ADGRE5, RPS20, GAPDH, HLA-B, SEC62, HOOK2, DDX18, BST2, OASL, ARIH2, LGALS1, INTS6, AATF, RPL23A, CXCR4, RPL18A, CPD, POLR2G, LRRFIP2, SCML4, CCS, BRD4, ATP5MK, SAR1B, SDCBP, PET100, ZC3H6, NFE2L2, ZDHHC24, DOCK10, GBP5, DGKA, GLRX, DAZAP2, TUFM, RHOG, UBE4A, RABGGTB, AKNA, CLIP4, ZNF683, SIRPG, DNLZ, RPS4X, ZNF331, TUBA1C, POLR2L, COX7C, HLA-DQA1, GATAD2A, TBCC, RBBP6, FOXO1, PNN, RAD21, PPP1R2, SLC25A39, GMPR2, LMO4, GGNBP2, CD83, ATP2B1, NSA2, UBE2A, ARHGAP25, CREM, BLTP1, IMPDH1, AP3S1, SNRPD2, PRKCQ, HSPA5, PRKAG1, RACK1, PHF5A, DDIT4, NDUFA13, LPIN1, PTPN22, CSRNP1, PLEKHA2, ARHGAP30, IKZF3, ITGB1, TMEM123, RPL15, PLP2, PNMA1, CXCR6, JADE2, PMPCB, ZNF791, PTBP3, ZDHHC20, SHISA5, ARHGAP15, TCIRG1, ATP5ME, SLAMF1, CARD19, FOSL2, ITGB1BP1, NR4A2, LUZP1, ARL6IP6, SERINC1, RPL11, KLF13, SLC4A7, CRLF3, MRPL52, DYNLT1, BIRC6, VCP, TRAPPC2B, IFITM1, WIPF1, KMT2A, PSMB1, BZW1, PTPRCAP, ARL8A, RPS3, CD3G, F2R, ARFRP1, MARCKSL1, PHACTR2, AP1G2, H3-3B, PRMT9, ACTR2, USF2, PDIA3, ZFP36L1, FKBP2, GNAI3, TCEA1, SC5D, DCP1A, UFD1, NOP53, ANK3, SOD2, HNRNPLL, RPL4, NSMCE3, TENT5C, GRAP2, RAB11FIP1, KDM2A, RPL37, POLR1D, RBMX, EIF4A2, RPL30, NUCB2, N4BP1, EBPL, PTK2B, EIF3F, PSMD12, CD7, AKIRIN2, ATP5F1A, PIK3R1, ATP5MC3, CEBPD, DUS1L, ANKRD28, SESN1, LYAR, MBNL2, ETS1, BET1L, CCPG1, RPL27, AFF4, SELENOH, ZNF511, TXN, NFKBIA, ATP6V0C, CCDC59, CD247, PCMTD1, ZBTB25, DUSP5, ARHGDIB, H1-3, PCBP2, UBE2E3, FLI1, LCP2, PRDX2, UBE3A, ANKRD49, NACA, CYCS, GTPBP6, LPIN2, RBL2, NIN, PLEKHF1, GOLPH3, SKP1, TARS3, RBM38, EAPP, KLRB1, MRPL33, SRSF11, BOD1L1, SAMSN1, TIMM17A, UBB, GPRIN3, JPT1, BORCS5, SH3KBP1, RPLP0, LPCAT4, FOXO3, BTG2, N4BP2L2, SNAP23, FCRL6, DDX6, GBP1, TIPARP, SUMO3, COA4, PAXBP1, DDX42, XRN1, PHTF2, SRSF7, BTN3A1, SNW1, CHMP5, FRMD4B, NCBP2AS2, FNBP4, DNAJB1, ARF4, PIM1, DYNC1LI1, MAP3K8, RPS28, SLC25A3, ISCU, ZYX, TSPAN2, CD74, STAG1, MRPL55, PAK2, GIMAP7, FCRL3, KLRG1, DHX9, NUDCD3, NXT1, WHAMM, RAB11A, PPIH, UPP1, REV3L, DDX3X, PPCS, IST1, NRBF2, EIF3L, FASLG, LDHB, SRSF8, PRR13, NR3C1, PRKCH, RPL13, TMBIM1, TUBB4B, GSDMD, CMTM7, RPL9, TRAT1, CCL3, RRP7A, ZNF24, SELENOF, RHOH, ST8SIA4, NR4A1, HSPD1, PSMG2, NUB1, PIK3IP1, SH3BP1, HNRNPAB, TNFAIP3, CSDE1, ARHGEF3, GZMB, ARPC2, NDUFAF3, CZIB, PGK1, ARL4C, HLA-DPA1, PFDN1, WNK1, CCDC85B, MTR, ELK4, RPS13, ATP8A1, FBXW7, TNIK, TAF15, DRAP1, CLEC2D, HDDC2, GRB2, ENC1, CSNK1G2, COMMD8, SDF2, NAP1L1, SLC38A1, RUNX3, AKAP9, CCL3L1, RFC1, RALGAPA1, EIF3H, HADHA, DUSP2, CISH, CHD4, UBL5, NEU1, IER5L, CD55, CKLF, BAD, TAF3, DEF6, NUDT22, PSME1, MECP2, MT-CO1, LSM14A, RPS5, TMEM230, CSTB, MED4, RNPC3, MRPL51, NLRP1, S1PR4, JUNB, CEBPB, IFITM2, CARD16, JMJD6, SRPK1, PTGER4, GIMAP2, ABHD14B, RPL22, OGT, RPL39, GPR174, IRF2BPL, RRP36, RSRC1, ENO1, RPN1, URI1, SLU7, MYL6, NKTR, CBX3, THAP7, HMG20B, CCNG1, PRPF3, UQCR10, TWF2, PRKCSH, RAB29, RALY, VEGFB, RPL8, TMBIM6, GRK2, CASP1, DDX50, CREBZF, AGTRAP, ALOX5AP, CCL4, OSTF1, PFDN2, PERP, FAM111A, EIF4G2, COMMD6, XCL1, MCL1, CANX, NKAP, TBX21, CTSS, ATP5F1D, GZMH, HMGA1, PLIN2, WAC, TNKS2, RAB6A, ZNF33A, CITED2, ICAM2, SBDS, PLCG1, PHF1, TMEM107, ZMYND11, DKC1, CEMIP2, RPL18, GPS2, IVNS1ABP, CLIC1, RPS15, KPNA1, RIOK3, EIF4B, CD3E, HSP90AB1, MYL12B, BCAS2, CDK13, SH2D1A, WDR1, PASK, DBI, ZNF10, CRIP2, ISG20L2, HK1, SARAF
Column: 44161_2024_532_MOESM7_ESM.xlsx-Sheet1-Supplementary_Table_6_DEG_of_hyperexpanded_clones_in_EAT_vs_AA

Paper: PMC11399095 (part 1 of 2)
